Paper: PMC4433227
Gene lists read by software from the paper's tables and supplementary files (Rummagene). Names were converted to human gene symbols, whatever the organism studied; row order is not kept.

Column: pone.0125808.s001.xlsx-Sheet1-Unnamed_3
Caption: in the males, with their annotations, fold changes and P-values can be found in **S1 Table**  Overlapping genes in males.(XLSX)  Click here for additional data file
Genes (164): PLCB1, ATP5MF, CDC42BPA, SSU72, POPDC3, OGFRL1, AKAP7, ACOX2, ASB2, ATP10D, CLIC2, DOCK7, CCDC91, AEBP2, SCN8A, VSIG1, RBM33, MRPL20, TXNRD1, HPGD, INF2, GZMA, MFHAS1, PTN, LPP, THAP12, MBTPS2, ZNFX1, ZYX, UTP25, ARHGEF12, TUBGCP3, PMP2, MYH10, RERG, MYT1L, DECR1, MTHFD2L, ZNF106, GNG11, KIAA0232, AFDN, NSD3, PPP6R3, UBR1, MIGA1, RPS6KA5, NFIL3, ITSN1, CSF1R, CSF2RA, CD74, PDSS2, TMEM14C, SPECC1, PDE5A, BRD1, MGLL, FUBP1, MPC1, PARP4, ARSD, RALGAPA1, B4GALT6, EBF1, IKZF1, ANK3, NDUFS1, DIO3, MEOX2, KIF11, GAPVD1, LTBP1, RGS9, AGMO, IL16, SLA, PDE1A, DNMBP, SLC31A1, HERC2, GBE1, DIDO1, SLC25A30, YAE1, VPS29, ZBTB49, MIEF1, PITPNC1, TRMT1L, ARL2BP, DSP, DOCK9, CNOT6, DLG2, KIRREL3, CREB1, RCAN1, COL13A1, KLHL30, KIF5B, ACOT9, EFR3A, PHC3, CLIP1, SCN2A, SCIN, TAMM41, ROCK2, DOCK8, TOP2B, POF1B, SCN1A, CA3, GUCY1A2, MANEA, PIK3R1, CNGB1, RBM26, SRGN, AGL, DIP2C, MAP1B, KIF5C, C3AR1, HPS5, CD180, PTPN5, AKAP12, PSMG4, DOCK2, TOGARAM1, HEBP2, RFT1, DTNA, PLA1A, CLASP2, FRMD4B, PLEKHA7, CPNE3, CCDC127, TAP2, ARFGEF1, PPARA, SLCO1B3, NALCN, SBNO1, EHMT1, ALCAM, CA5B, FILIP1, IRF1, ACE2, LPCAT1, CTTNBP2, TCF12, ABRAXAS2, JCHAIN, DRAM1, GFRA1, TPR, SLC25A4, CCNJ, CGA
